Source: Rummagene, which extracts columns of genes from supplementary tables. Genes are given as human symbols even where the study used another organism, and not in the table's order.

Genes (9): SHH, SLC45A2, ALX1, PITX1, FGF5, MSTN, TRPA1, LRP2, BMP4
Column: v1.xml-TABLE_1-Gene

Paper: PMC13507876
